Gene lists read by software from the paper's tables and supplementary files (Rummagene). Names were converted to human gene symbols, whatever the organism studied; row order is not kept.

Genes (11): PTGS1, CASP3, BAX, TBXA2R, CASP14, EGFR, NFKB1, PTGS2, BCL2, AURKA, BIRC5
Column: v1.xml-Table_3-Unnamed_0; v1.xml-Table_4-Unnamed_0

Paper: PMC4764140
